Gene lists read by software from the paper's tables and supplementary files (Rummagene). Names were converted to human gene symbols, whatever the organism studied; row order is not kept.

Genes (15): ATP7B, BMPR1A, CACNA1S, DSP, FBN1, KCNQ1, MEN1, MSH2, MYBPC3, MYH11, MYL3, PCSK9, RYR2, SDHAF2, TSC2
Column: Table4.xlsx-Supp_Table_4-Unnamed_11
Caption: Click here for additional data file

Genes (25): ACTA2, APOB, ATP7B, BMPR1A, BRCA2, CACNA1S, DSP, FBN1, KCNH2, LDLR, LMNA, MLH1, MSH6, MUTYH, MYBPC3, MYH11, MYH7, MYL3, RB1, RET, RYR2, SCN5A, TP53, TSC2, VHL
Column: Table3.xlsx-Supp_Table_3-Unnamed_11
Caption: Click here for additional data file

Genes (10): ATP7B, DSP, FBN1, KCNH2, LDLR, MSH6, MUTYH, PTEN, RET, RYR1
Column: Table2.xlsx-Supp_Table_2-Unnamed_11
Caption: Click here for additional data file

Genes (11): ACTA2, ATP7B, DSP, FBN1, KCNH2, LDLR, MSH6, MUTYH, PTEN, RET, RYR1
Column: fgene-13-956723.pdf-0-Gene

Paper: PMC9685519
